Gene lists read by software from the paper's tables and supplementary files (Rummagene). Names were converted to human gene symbols, whatever the organism studied; row order is not kept.

Genes (7): ALX3 HMX2 IRX1 LHX6 SEPTIN9 SLC5A8 SOCS3
Column: or-31-02-1014.pdf-4-GBX2

Paper: PMC3896520
